Source: Rummagene, which extracts columns of genes from supplementary tables. Genes are given as human symbols even where the study used another organism, and not in the table's order.

Genes (10): ACTB ALB CASP3 CD44 EGF FN1 GAPDH HSP90AA1 ITGB1 PLG
Column: main.nxml-Table_1-Gene

Genes (43): ACE APP BCL2 BDNF CASP3 COL3A1 COL4A1 COL4A2 CRP CST3 CTNNB1 EDN1 ENG F2 F5 GAD1 GFAP HIF1A ICAM1 IL10 IL1B IL6 KRIT1 MAPT MEF2C MPO MTHFR NOS1 NOS2 NOS3 PIK3CA PLAT PRNP PSEN1 PTEN SERPINC1 SMARCA4 SOD1 TLR4 TNF TP53 VEGFA XDH
Column: main.nxml-Table_4-Unnamed_0

Genes (42): ACTA2 ALB BAX CAT CBS CD36 CDK5 CXCL12 CXCL8 ENO2 EPO F3 GP1BA GRIK2 GRIN2B GSR HMOX1 HSPA4 IGF1 IL1RN JAK2 KDR KNG1 MB MMP2 MMP9 NPPB PIK3C2A PLA2G6 PTGS2 S100B SELE SELP SERPINA3 SERPINE1 SERPINI1 SETD2 SLC1A2 SOD2 TGFB2 THBD VWF
Column: main.nxml-Table_4-Unnamed_1

Genes (43): ADAMTS13 ADM ADORA2A AGT AGTR1 AKT1 APOH CALCA CASP9 CYCS EGR1 FGF2 FLT1 GJA1 GRIN1 GRIN2A HMGB1 HSPA5 IFNG IL18 IL4 INS ITGB3 KCNJ5 MAP2 MAPK1 MAPK14 MTOR NFE2L2 NPPA ODC1 PDGFB PLG PON1 PROC SHH SLC2A1 SMARCAL1 SNCA TEK TSC2 VLDLR YRDC
Column: main.nxml-Table_4-Unnamed_2

Genes (43): ACHE ADORA1 ADRB2 AIFM1 ALOX5 ANGPT1 APOA1 APOB AQP4 ATP1A2 CALR CASP1 CLU CP CR1 CSF3 CTLA4 EGF ELANE F13A1 FAS FGA G6PD HSPA1A HSPB1 IDH1 JUN LDLR LTA MAPK8 MBL2 MPL NGF PARP1 PROCR PSAP SLC17A5 SLC6A3 SPTAN1 THPO TIMP2 TXN VCAM1
Column: main.nxml-Table_4-Unnamed_3

Genes (41): ANGPT2 ANXA5 ATM BAD BCL2L1 CD40LG CTSB CTSD DLG4 EGFR EPRS1 ERCC2 ESR1 FGB FLNA FOS GLUL HGF HSPA8 IKBKG IL2 ITGAM ITPR1 LEP LMNA LOX NES NOTCH1 NPY NTRK2 PECAM1 PLAU PPARG SLC12A2 SLC1A1 SLC8A1 SMAD2 SMPD1 STAT1 TIMP1 TLR2
Column: main.nxml-Table_4-Unnamed_4

Genes (42): ADIPOQ ADORA3 AOC3 CDKN3 CSF1R FGFR2 GAPDH GDNF GPT GSS HP HSPG2 HTR2A HTRA2 IL17A IL1A LAMB1 MME MT-CO1 NCF1 NGB PDP1 PF4 PRKAA2 PRKCE PTGS1 PTK2B REN RPS27A SDHB SELL SH2B3 SLC6A4 SLC9A1 SST SYNGAP1 TGIF1 THBS1 TNFRSF1A TOMM40 TSPO VCP
Column: main.nxml-Table_4-Unnamed_5

Genes (41): ABCA1 ACTB ADA AGER ARID1B BMP6 CAMK2A CD40 CDKN2A CDON CNR1 DNM1L DRD2 EDNRA EDNRB FN1 IL13 ITGB1 ITGB2 KCNMA1 LPL MAPK8IP1 MBP MIF MYH7 NFKB1 NLRP3 PCNA PIK3CG PLA2G7 PPARA RELA SMAD4 STAT3 TERT TGFBR1 TIMP3 TNNI3 TNNT2 TTN XIAP
Column: main.nxml-Table_4-Unnamed_6

Genes (42): ABCB1 ABCC8 ACTG1 ADCYAP1 ADRB1 AIF1 AVP BGN CA2 CACNA1B CCL3 CCL5 CFLAR CHAT CKB COMT CPT2 CTSL ENTPD1 F8 FMR1 GLO1 HMGCR HSPB6 IGFBP3 IL12A ITGA2B MCU MLC1 MUC1 NOL3 OCLN OLR1 PARK7 PDE5A PRKG1 PRKN SERPINA1 SIRT1 SPP1 SRC TIE1
Column: main.nxml-Table_4-Unnamed_7

Genes (42): ABCB1 ACTB ALB ANPEP B2M BRAF CASP3 CASP8 CASP9 CD36 CD44 CDH1 CXCL12 EDN1 EGF ENG EPCAM FASLG FCGR3A FGF2 FGFR3 FN1 HBB IL1B IL6 ITGB1 KRAS LHCGR MMP2 MMP9 MUC1 NF1 NT5E PPARG PROM1 RAC1 SMO SOD1 SPP1 TERT THY1 VCAM1
Column: main.nxml-Table_5-Unnamed_0

Genes (43): ACP1 ANXA1 ANXA2 APOB AQP1 C3 CFH CLTC CP DMD DNASE1 FCGR3B GSN HBA2 IGF2R IGFBP2 KLK3 KNG1 KRT1 KRT13 KRT20 LAMA3 LGALS1 MMP7 MUC4 NEU1 PLA2G2A PLG PODXL PRDX1 PRKACA PTPRJ RAB27A RPS27A RXRA SERPINA1 SERPINF1 SFN STXBP2 TTR TUBB TXN YWHAE
Column: main.nxml-Table_5-Unnamed_1

Genes (40): ACTG2 ARF6 ARSB C5 CANX CD177 CDH11 CFL1 CHI3L1 CHL1 CNP COL18A1 COL4A2 CST3 DAG1 DMBT1 FGA GAS6 GGT1 GP1BA HNRNPK HSP90AB1 IGFBP7 IRAK1 KL LAMA5 LAMP1 LRP2 MB MTHFD1 MYH10 NECTIN2 PABPC1 PGK1 PPT1 RDX TLN1 TPI1 UBA1 YWHAZ
Column: main.nxml-Table_5-Unnamed_2

Genes (43): ACO1 ACTR2 AHCY AKR1C3 ALOX15B ANO6 APOH APRT AQP2 ARF1 BST1 CETP CKB CLIC1 CSTB DKK3 EFNB1 ENPEP FABP5 FAT4 FGB FUCA1 GANAB GLO1 GNB3 GPI GPX3 HMCN1 HNRNPM HPR HSPA1B LAMB2 MGAT5 MYO1C NID1 PGM1 PIGR PRDX6 PSMA7 RBP4 SDCBP SERPINB9 UBA52
Column: main.nxml-Table_5-Unnamed_3

Genes (43): ACLY ACTN3 ALDH9A1 APOA2 ARPC3 ATP5F1B BAIAP2L1 C1R C8B CCT4 CDH16 CFD CST6 DSC1 EPX FBLN5 FSHB GC GM2A GSTM3 HPN HRG LBP LILRB4 MACROH2A1 MDH1 MYOF NIBAN2 NPHP3 NPHS2 PPT2 PSME2 RHOG SDCBP2 SELENOP SERPIND1 SERPINF2 SFRP4 SLC12A1 TUBB4B TUBB6 UMOD VPS4B
Column: main.nxml-Table_5-Unnamed_4

Genes (43): ADH5 ANXA3 APCS ATP6V1A BASP1 BTD CA1 CACNA2D1 CAND1 CFB COTL1 DDAH1 EEF1G GLG1 GPLD1 H2AC20 H2AZ1 H4C12 H4C2 LTA4H LTBP2 MPI MYO1D NIBAN1 NID2 NPEPPS PACSIN3 PAICS PAM PSMB2 PYGM SERPINB8 SERPING1 SERPINI1 SORD SPON2 STK26 SUSD2 TXNDC5 UGP2 UPK1A UPK3A WASF3
Column: main.nxml-Table_5-Unnamed_5

Genes (43): ACP2 ACTR1A AKR1C4 AKR7A2 ANXA7 AOC1 ARF3 ARHGAP1 ATP6V0D1 ATP6V1B1 CAPN7 CLEC3B COL15A1 CPNE2 CPVL DNPH1 ENO3 FAM3C FIGNL1 GCA GNG4 H2AC4 IST1 KRT75 LAP3 LUM MGAT1 MLPH MXRA8 NAPRT PLPP1 PROZ PYGB QDPR RAB11B RAB21 SERPINA6 SMS SPPL2A SULT2B1 TBC1D10A TUBB8 VPS4A
Column: main.nxml-Table_5-Unnamed_6

Genes (42): ABHD14B ALDH1L2 ATRN BDH2 C8A CNDP2 CTSZ CUTA DOP1B EHD4 ENTPD2 FUCA2 GATM GMPPA GPD1L GSTT2 GUCA2B H2AC13 H2AC16 H2AC17 H2AC6 LRRC57 MAN1C1 MON2 MYL6B MYO5C NAAA NUCB1 PEF1 PGM2 PLBD2 PPIC PROM2 PSMA8 PTTG1IP RAB5B RNASE2 SECTM1 SPR STK25 VPS25 XPNPEP1
Column: main.nxml-Table_5-Unnamed_7

Genes (36): ACE ALB ANXA1 B2M CA1 CAPN1 CASP3 CAT CD59 COL4A2 CRYAB CST3 DES DNM2 DPP4 EDN1 ELANE ENG ENO1 F2 FCGR3B GSTP1 IL1B IL6 KRT18 MB MMP2 MMP9 MPO NAMPT PTPA SERPINC1 SOD1 SOD2 TGM2 VTN
Column: main.nxml-Table_6-Unnamed_0

Genes (37): ACTA2 AGRN AGT ANXA2 APOB APOD APOH C1R CASP9 CD36 CPB2 CR1 CUBN CXCL12 EEF2 ENO2 EPHX2 FCGR3A FGF2 G6PD GP1BA GPX3 GSR GUSB H2AX HSPA1A IQGAP1 IRAK1 KNG1 NEU1 PLG PON1 S100A8 SERPINA3 SERPINI1 TOLLIP VCAM1
Column: main.nxml-Table_6-Unnamed_1

Genes (36): A2M ANXA5 APOA1 AXL CEACAM1 CLU CP CTSB CTSD DDAH1 EGF F12 FGA FGB FLNA GOT1 HSPA8 HSPB1 IDH1 ITGAM LGALS1 LRG1 MGAM PLSCR1 PPARG PRDX5 PROCR PROM1 PSAP RNASE3 SAA1 TIMP1 TNXB TPI1 TXN VDAC1
Column: main.nxml-Table_6-Unnamed_2

Genes (37): ACTB ACTG1 ALDOA CANT1 CLEC3B COL6A3 CTSL FABP3 FABP4 FN1 GAPDH GSS GSTA2 GSTT1 HP HSPA1B HSPG2 IGFBP7 ITGB1 LAMB2 LAMC1 LDHA MASP2 MIF MME PARK7 PLAU PPIA PRKACA RPS27A SI SMPD1 SPP1 TERT THBS1 THBS4 VCP
Column: main.nxml-Table_6-Unnamed_3

Genes (37): ABCB1 AKR1B1 AQP1 BGN C3 CASP8 CD38 CEACAM5 CFB CFH CKB COL18A1 COMT DDAH2 DEFA1 ENO3 FASN GLO1 HMCN1 HSP90AB1 IGFBP2 LCN2 MUC1 NAGLU PEPD PLA2G2A PRDX6 PROS1 PSMA7 RAC1 SAA4 SELENOP SERPINA1 SFN SOD3 UMOD YWHAZ
Column: main.nxml-Table_6-Unnamed_4

Genes (37): ACE2 ACP1 ACTA1 ACTC1 ACTN4 ART3 ATP5F1A C4A CBR1 CD44 CTSG DBI ENTPD2 FASLG FSTL1 GDF15 GOT2 GSTM3 HRG HSP90AA1 KL LAP3 LGALS3 LRP2 MYH10 NAXE NHERF2 NT5E PNP RETN SELENBP1 SERPINF2 TF THY1 UBE2D3 VPS28 WWP2
Column: main.nxml-Table_6-Unnamed_5

Genes (36): AHSG ALDH9A1 AMBP ANXA7 AOC1 APOC3 APRT C5 CD14 CD55 CDC42 CHI3L1 COL6A1 EPX FABP1 GC GGT1 GNA11 HPX IL6ST ITCH ITGAV LBP LIFR LTF NID1 NPR3 PRDX1 PRDX2 PTGDS S100A9 SERPINA4 SERPINF1 SERPING1 SLC3A2 TKT
Column: main.nxml-Table_6-Unnamed_6

Genes (35): ACE ALB AMBP AOC1 B2M CA1 CAPN1 CASP3 CD59 COL4A2 CR1 CRYAB CST3 DES DNM2 DPP4 EDN1 ELANE ENG ENO1 F2 FCGR3B GSTP1 IL6ST KRT18 MB MMP2 NAMPT NPR3 PTPA S100A9 SERPINC1 SLC3A2 SOD2 VTN
Column: main.nxml-Table_8-No_gene_list_was_reported_after_query

Genes (36): ACTA2 AGRN AGT APOB APOD APOH C1R CASP9 CD36 CPB2 CTSB CUBN CXCL12 EEF2 ENO2 EPHX2 FCGR3A FGF2 G6PD GP1BA GPX3 GSR GUSB H2AX HSPA1A IRAK1 KNG1 NEU1 PLG PON1 PRDX2 S100A8 SERPINA3 SERPINI1 TOLLIP VCAM1
Column: main.nxml-Table_8-Unnamed_1

Genes (35): A2M ACTG1 ANXA5 APOA1 AXL CEACAM1 CLU CP CTSD DDAH1 EGF F12 FGA FGB FLNA GOT1 HSPA8 HSPB1 IDH1 ITGAM LGALS1 LRG1 MGAM PLSCR1 PPARG PRDX5 PROCR PROM1 PSAP RNASE3 SERPING1 TIMP1 TNXB TPI1 TXN
Column: main.nxml-Table_8-Unnamed_2

Genes (36): ACTB ALDOA CANT1 CLEC3B COL6A3 CTSL FABP3 FN1 GAPDH GSS GSTA2 GSTT1 HP HSPA1B HSPG2 IGFBP2 IGFBP7 ITCH ITGB1 LAMB2 LAMC1 LDHA MASP2 MIF MME PARK7 PLAU PPIA PRKACA RPS27A SI SMPD1 SPP1 TERT THBS1 VCP
Column: main.nxml-Table_8-Unnamed_3

Genes (36): ABCB1 AKR1B1 AQP1 BGN C3 CASP8 CD38 CD44 CEACAM5 CFB CFH CKB COL18A1 COMT DDAH2 DEFA1 ENO3 FASN GLO1 HMCN1 HSP90AB1 LCN2 MUC1 NAGLU PLA2G2A PRDX6 PROS1 PSMA7 RAC1 SAA4 SELENOP SERPINA1 SFN SOD3 UMOD YWHAZ
Column: main.nxml-Table_8-Unnamed_4

Genes (36): ACE2 ACP1 ACTA1 ACTC1 ACTN4 ART3 ATP5F1A C4A CBR1 CTSG DBI ENTPD2 FASLG FSTL1 GDF15 GOT2 GSTM3 HRG HSP90AA1 KL LAP3 LGALS3 LRP2 MYH10 NAXE NHERF2 NT5E PNP RETN SELENBP1 SERPINF2 TF THY1 UBE2D3 VPS28 WWP2
Column: main.nxml-Table_8-Unnamed_5

Genes (36): AHSG ALDH9A1 ANXA1 ANXA2 ANXA7 APOC3 APRT C5 CD14 CD55 CDC42 CHI3L1 COL6A1 EPX FABP1 FABP4 GC GGT1 GNA11 HPX IQGAP1 ITGAV LBP LIFR LTF NID1 PEPD PRDX1 PTGDS SAA1 SERPINA4 SERPINF1 TGM2 THBS4 TKT VDAC1
Column: main.nxml-Table_8-Unnamed_6

Paper: PMC10979071
